Gene lists read by software from the paper's tables and supplementary files (Rummagene). Names were converted to human gene symbols, whatever the organism studied; row order is not kept.

Genes (49): ADM, ANK3, ANXA5, BTG2, CD14, CD37, DDX3Y, DNAJB1, EGR1, EIF4A1, ERBIN, FOS, FOSB, H2AC8, H2AX, HBA1, HBA2, HBB, HLA-DQA1, HLA-DQB1, HLA-DRB4, HSPA1A, HSPA1B, HSPA6, HTATSF1, INPP4B, JUN, KDM5D, LONP2, LPGAT1, PCLAF, PCMTD2, PF4, PPBP, PSPH, RPS4Y1, RRM2, S100A12, S100A8, S100A9, SAMSN1, SELENOT, SIRAL2, SOD2, TUBB2A, TYMS, UTS2, VCAN, ZBTB1
Column: v1.xml-Table_2-Gene_symbol

Genes (9): ADM, EGR1, FOS, FOSB, JUN, S100A12, S100A8, S100A9, SOD2
Column: v1.xml-Table_3-Gene

Paper: PMC2717793
